Paper: PMC11889961
Source: Rummagene, which extracts columns of genes from supplementary tables. Genes are given as human symbols even where the study used another organism, and not in the table's order.

Column: main.nxml-Table_5-Gene_names
Genes (11): HSD3B1, HAO2, NUAK2, TLCD1, FAM222A, IGFBP2, ACKR2, MUSK, PNPLA3, MYO1A, ACSL6

Column: mmc1.docx-0-Gene_names
Genes (27): IGFBP2, MXRA7, DIO3, TLCD1, HAO2, COL7A1, GPR142, ACSL6, MRC2, TSKU, ACKR2, FAM222A, SLCO2B1, WNT6, PNPLA3, RASGRF2, TMEM154, DIXDC1, HSD3B1, MUSK, B4GALNT3, RFLNA, CCNG2, MYO1A, NUAK2, ME1, KITLG
